Gene lists read by software from the paper's tables and supplementary files (Rummagene). Names were converted to human gene symbols, whatever the organism studied; row order is not kept.

Genes (26): CA6, CD82, CDYL, CPM, DAPK1, EPB41L3, FAR2, GLS, GRM7, HMGXB4, HTR1A, LIN7A, MAN1A1, MAN2B2, OLIG3, PHF11, PRDM1, PTH2R, RBFOX1, RNASET2, SCAMP2, SPINK14, ST13, STUM, TPST2, TSEN2
Column: 13075_2015_602_MOESM1_ESM.docx-0-Gene

Paper: PMC4404072
